Gene lists read by software from the paper's tables and supplementary files (Rummagene). Names were converted to human gene symbols, whatever the organism studied; row order is not kept.

Genes (6): BAG6, C6orf47, CLIC1, GPANK1, MSH5, PRB3
Column: gels-08-00827.nxml--Gel

Paper: PMC9777631
